Paper: PMC8857816
Gene lists read by software from the paper's tables and supplementary files (Rummagene). Names were converted to human gene symbols, whatever the organism studied; row order is not kept.

Column: 12951_2022_1283_MOESM2_ESM.xlsx-Sheet1-DEGs_between_control_and_pEXO-educated_monocytes
Caption: of the target cells. Therefore, we examined the transcriptomic changes of pEXO-educated monocytes after **2**  Additional file 2. DEGs between control and pEXO-educated monocytes
Genes (643): SLC30A4 GGTA1 RHOH UTS2R MLC1 ADAMTS10 FN1 TAFA3 JCAD RCAN2 GGT5 TNNT2 TNFSF8 SLPI CGNL1 UPK3B STRIP2 SCFD2 SYN1 C1orf21 CD200R1 ARNT2 RHOBTB1 TNFSF18 MRC2 PDE4B CLEC10A WIPF3 GFAP PTGES LPAR6 SLCO4C1 TM4SF1 ACOD1 CD9 NKX3-1 H4C2 CSF3 ADAMTS14 NAMPT SPRED3 PFAS DUSP5 RHOV PPP4R4 TEKT1 FNDC4 LIMK2 ITGB3 TGM2 SLC26A9 IL36G STEAP1B GDA C8B KANK1 RNASE1 CRACD RTN4R STX1A ACE DUSP4 TBX20 DLL4 FXN CTNND2 GPRC5B FAM124A C6orf132 DHRS9 FGF13 GPC4 PFKFB3 C11orf91 MMP9 IL6 METTL27 CADM1 CD200 FPR3 FJX1 STMN1 DIRAS1 CYYR1 ADAM19 MDK SLC7A8 STUM NME1 DNAJC12 MEIS3 IL1A FOLR2 ATP1B1 ADORA3 CD1E IL36RN MMP1 CST3 FFAR3 IL17RD GLYATL1 CMPK2 STAB1 KHK GAGE2B SLC25A37 BCL2A1 CEMIP CD1D CCL19 IL37 MT1H SERPINB4 SLC16A7 FBXO39 SSC5D MYO1B PDGFRA PTGFR TMEM37 CFB CTTNBP2 ACHE HLA-DRB5 NT5DC3 IL12B WNT5B CHRD S100Z CXCL6 GPR82 ADGRG6 TRAF1 CD80 VSNL1 GCGR CLU DPYS EREG A2M CD244 HLA-DRA CST6 HECW2 APOC1 GBA3 RSAD2 SERPINB9 F13A1 SNAI1 BCL2L14 SLC24A3 TXNRD3 CLDN18 FGFBP3 PKP2 FZD9 DAZL PROC TFPI MMP7 CAMK1G CD52 ANXA3 TNNI2 FCN1 CA12 FBXO2 PTGS2 RRAD ETV3L IL17C M1AP SIGLEC12 CES3 SCG5 CD300LB SLC8A3 BAALC MT2A AQP9 MMP14 DNAAF1 PRUNE2 FGL2 WASF3 CCL7 CXCR2 ADORA1 KCNE5 FRMD7 NWD2 SHISAL1 SLCO4A1 CLGN SLC6A7 CCL20 PPARGC1B F2RL2 RFX8 INSL3 SYNPO2 LUM CUX2 CILP2 PRSS22 MT1F RAI14 CD1A CCL2 LDLRAD4 SMTNL2 COLEC12 H2BC10 EBF4 ABHD17C DCN MT1M CEBPA LIPA GPNMB B4GALNT1 CD74 STAC GFPT2 DUSP1 TFPI2 PLEKHS1 MSR1 NR5A2 XPNPEP2 NDP INHBA TSGA10IP DEPTOR SNX10 PDGFA CHRM3 EHD1 PLAUR TNFRSF11A PTGFRN TNIP3 JAK3 NKG7 SIGLEC15 GRAMD1A ADISSP SHROOM3 QPRT CROCC2 HS3ST3A1 MYH11 LAD1 KCNJ5 SORCS2 TMEM132A LYNX1 APOC2 TSPAN32 WNT5A CASP5 IFI27 PLD4 BOC RBP4 GCKR IGF2BP3 EDN1 MUCL1 GATM MROH7 CFAP161 PGA3 EBF1 CXCL3 DHRS3 VSIG4 PLCB4 TPSB2 MMP12 CRYM CXCL5 FCER1A ZNF462 CD1C CXCR1 SPATC1 ARMH1 DTX1 CRHBP EPHB3 H3C12 PLSCR2 APCDD1 LNP1 SLC7A11 CD1B SOX5 ABTB2 LAMC2 FXYD6 HGF FABP3 SERPINB2 ASGR2 ANGPTL6 RGS16 COL8A2 TGFB2 BHLHE22 STEAP2 HLA-DMB OSMR FUCA1 PLAC8 G0S2 SERPINB7 GK3 FLT1 RUFY4 ZNF365 MGST2 SH3PXD2B ALDH1B1 RIMBP3C IL2RA CD38 DDIT4 ADM HLA-DPB1 SRSF12 FSTL1 PTPN13 GLI3 HEY1 SCG3 FGF2 CIROZ CNGA1 GLIS3 ANKRD1 FAP GCH1 LAMP3 TLR7 NOS1AP SCIN GALM TRAF3IP2 MAOA FBP1 TPPP3 BMAL2 ACOT11 CH25H LIPM C1R PLCB2 DNAI3 HS3ST2 HR TEAD3 IL36R GJB2 CXCL13 RGL3 H3C3 SRRM3 ANKRD22 TRPA1 CGB5 GLIPR1 SIGLEC10 IL36B NUP210 IGSF10 STXBP6 ZBTB7C DYSF SMARCA1 DNASE2B SCARA5 BMP6 HES4 ADORA2A HLA-DPA1 ZBED3 EPS8 LRRC31 SERPINA6 TREM2 ANXA8L1 PALD1 MSC C2CD4B IPCEF1 PRR16 HSPG2 NFXL1 SOCS1 LAMA3 RTL3 CYP4F11 TMEM54 FCAMR C11orf96 TREML1 GPR34 LAMB3 CD180 TREM1 LSP1 CD82 GADD45A CD4 INSM1 GCNT1 CYP3A5 HPN KLHL30 DNER P3H2 HMSD C2CD4A SLC46A1 ANGPT1 ABCG2 ADAMDEC1 ACKR1 MCTP2 ORM1 ACSL6 SOD2 AMOTL1 CD300H AK4 CRYBB1 GNG11 IL7R CXCL8 RGMA ANTXR1 NEGR1 SPRY4 FABP4 EBI3 IDO2 CCSER1 CALD1 OSM NIPAL1 FKBP7 RASEF CNGB1 PFN2 DKK2 MPZL2 TREML2 CA11 SRPRB GFRA2 SPSB1 SPATA31E1 PTGR1 ME3 LCN2 FPR2 IGFN1 IL1R2 METAP1D PARM1 ASGR1 NMNAT2 PDCD1LG2 ABCB5 PNPLA1 SMCO2 SOCS2 CD101 HLA-DMA SPTBN1 IL19 AFF2 AXL MT1E PANX2 DOC2A PAPLN DPEP3 EHD2 IDO1 ADK TGM5 PTPRF SLC37A2 SLCO5A1 STEAP1 ERFE H2AC17 ADGRD1 LPAR4 SLC41A2 ITGB8 NEURL3 PCOLCE2 F5 CTSL FERMT2 SORL1 CCL23 CFTR CPED1 CHI3L2 ZDHHC19 CXCL1 ASPNAT GCNT4 PPP1R17 SPOCK1 ARMC12 CSF2 MET MMP10 RAB7B CD36 APOE CLEC19A FFAR4 NPFFR1 SELENOP TMOD1 FGFBP2 TBATA HAS1 FAM229B LST1 CYP27B1 SLC39A8 UPK3A ROS1 IL1B MT1G CAVIN4 IL10 SOCS3 TBX3 HS3ST3B1 IRAK2 LPAR3 FAM216B SLAMF1 PLD1 MCOLN2 DPEP2 BNC2 VSIG2 SPN KCNN3 GPR42 RRS1 HPCA TLE1 DDAH1 FFAR1 PI3 LRRC38 H2BC3 PDK4 ETV7 FAM20A DYRK3 JAML RUBCNL CGA PPBP BMP10 S1PR3 PPAN FCRL4 C1S MCEMP1 CCM2L RIPOR3 IL15RA MT1X TM4SF20 CLDN10 GK5 CD274 NNMT SSTR2 CCR7 ADAMTS4 MAP1LC3A MN1 C1QTNF1 ZNF704 MAPK11 RNASE6 IL24 ELOVL7 GAPT AK8 CCDC184 ADGRE1 TNFAIP6 SLC1A2 FAM124B NRCAM HMGA2 TPSD1 NUPR1 OLFM1 GJA3 MSANTD3 MARVELD1 AMPH HTRA3 UPB1 EFNA5 GXYLT2 ITGA11 CGB8 RASAL1 REM1 PKD1L1 RIPOR2 PDPN RASGRP1 COL1A2 MAMLD1 SCN1B SLAMF7 MAS1 KREMEN1 TMEM26 APEX1 TGFA TIPE3 SLC9A4 ATIC
